Paper: PMC12384470
Gene lists read by software from the paper's tables and supplementary files (Rummagene). Names were converted to human gene symbols, whatever the organism studied; row order is not kept.

Column: cells-14-01236.nxml-Table_4-Antibody
Genes (8): CCDC39 CCDC40 DNAH5 DNALI1 DRC4 RSPH4A RSPH9 SPEF2
